Paper: PMC8719356
Gene lists read by software from the paper's tables and supplementary files (Rummagene). Names were converted to human gene symbols, whatever the organism studied; row order is not kept.

Column: NIHMS1762846-supplement-2.xlsx-cluster_EC2_x_cluster_EC1-ID
Caption: myoepithelial cell clusters biased toward the post-pregnancy state (Figure 1B; Figures S1G and S1H; **Table S1**)
Genes (524): ABCC3, ABHD17C, ACLY, ACOT1, ACTB, ADAMTS4, AEN, AHNAK, AHR, AK2, AKAP9, ALDOC, ANGPTL4, ANKRD11, ANXA2, ANXA8, APOD, APRT, AQP3, AREG, ARF5, ARHGEF6, ARID5B, ARL6IP5, ARMCX2, ARPC4, ARRDC3, ARRDC4, ATF7IP, ATOX1, ATP2B1, ATXN7L3B, BAIAP2, BASP1, BCAM, BCL3, BNIP3L, BPTF, BSG, BTG1, BTG2, BTN1A1, BZW2, C3, C4B, CALD1, CALM1, CAMK2N1, CARD19, CAVIN3, CCK, CCN1, CD14, CD200, CD24, CD44, CD47, CD63, CDCP1, CDKN1A, CEACAM1, CEBPB, CEL, CELF2, CELSR2, CEP170B, CGREF1, CHIC2, CHMP2B, CIDEA, CISH, CITED2, CITED4, CLCF1, CLDN1, CLDN3, CLTA, CLU, CNN3, COL16A1, COL9A1, COL9A2, COMT, COX7A2L, CP, CRABP2, CREB5, CRIP1, CRIP2, CRISPLD2, CSF1, CSF3, CSN1S1, CSN3, CSRP1, CST3, CSTB, CTBP1, CTDSP2, CTSC, CTSD, CX3CL1, CXADR, CXCL1, CXCL16, CXCL2, CXCL5, CYB561, CYCS, CYP1B1, CYP24A1, CYSTM1, DAB2, DACT2, DBI, DCTN3, DDI2, DDX5, DKKL1, DMKN, DUSP14, ECM1, EEF2, EEIG1, EFNA5, EGLN3, EGR1, EHD1, EHF, EIF3E, EIF3F, EIF3H, EIF4EBP1, ELF1, ELF3, EMID1, EMP1, ENO1, EPHA2, EPHB3, ERBB3, ERGIC3, ERP29, ERRFI1, ETS1, ETS2, ETV6, EZR, F11R, F3, FABP5, FAM107B, FAM32A, FCGBP, FHL2, FLNB, FLRT3, FOS, FOSL1, FOSL2, FOXC1, FOXI1, FOXQ1, FRAT2, FTH1, GABARAPL1, GADD45B, GADD45G, GAPDH, GAS6, GCH1, GDI2, GIPC1, GJA1, GJB2, GM2A, GNG5, GPX1, GRB7, GSN, GSTM1, H1-0, H1-2, H1-4, H2AZ1, H2AZ2, H3-3A, HAGH, HBEGF, HBP1, HEG1, HES1, HILPDA, HK2, HMGB1, HMGB2, HMGN1, HMGN5, HMOX1, HOMER2, HP, HS2ST1, HS3ST1, HSP90AA1, HSPB1, HYPK, ICAM1, ID2, IER2, IER3, IFITM2, IFNGR1, IFT43, IGFBP5, IGFBP7, IGSF8, IKZF2, IL1RN, IRX1, ITGAV, ITM2B, JCHAIN, JDP2, JPT1, JUN, KCTD1, KDM6B, KIT, KLC3, KLF13, KLF4, KLF5, KLF7, KLHL21, KRT17, KRT18, KRT19, KRT7, KRT8, LALBA, LAP3, LAS1L, LCN2, LDHA, LGALS3, LGALS7, LIF, LIMA1, LITAF, LMNA, LMO4, LRG1, LRRC8A, LTF, LURAP1L, LY6D, LZTS2, M6PR, MAF1, MAFB, MANF, MAP1LC3B, MAP3K1, MAP7D1, MARCKS, MARCKSL1, MAST4, MAT2A, MAT2B, MBP, MCL1, MED24, MET, MFGE8, MGAT4B, MKRN1, MPZL1, MRPL14, MSN, MSRB1, MUC15, MYC, MYH9, NAV2, NCOA7, NDRG1, NECTIN1, NECTIN4, NFKB1, NFKBIA, NFKBIB, NFKBIZ, NGF, NOP53, NOP56, NOS1AP, NR1I4, NSMF, NUCLEOLIN, NUPR1, NUS1, OGFRL1, OSTC, OXA1L, P2RY6, PABPC1, PDE4B, PDGFA, PDHA1, PDK4, PDLIM3, PDLIM4, PDZK1IP1, PEAK1, PFKFB3, PFKL, PHLDA1, PHPT1, PIEZO1, PIK3C2A, PIK3R1, PKM, PLA2G4A, PLAT, PLAUR, PLB1, PLEKHB1, PLEKHG3, PLEKHM2, PLET1, PLIN2, PLPP2, PLSCR1, PMEPA1, PNISR, PNRC1, PNRC2, POLR2L, POR, POSTN, PPIF, PPM1H, PPP1CB, PPP2CA, PRDX2, PRELP, PRKCA, PRR13, PSAP, PTGES, PTGS2, PTN, PTPN1, PTPRF, PTTG1IP, PTX3, QSOX1, RAB10, RABAC1, RALBP1, RALGDS, RALY, RAMAC, RASSF1, RB1, RB1CC1, RBM47, RBMS1, RBP1, RCHY1, RFTN1, RGMA, RHOJ, RHPN2, RIN2, RNF19B, RP9, RPL15, RPL27, RPL3, RPL35, RPL6, RPS11, RPS18, RPS26, RPS27, RPS28, RRAS, RRS1, RSF1, RSPO1, RSRP1, S100A1, S100A10, S100A11, S100A13, S100A16, S100A8, SAA1, SBSN, SCARB1, SCN1B, SDC1, SDC4, SECISBP2L, SELENOP, SERPINE1, SERPINH1, SFI1, SFN, SGK1, SGMS1, SGMS2, SHISA2, SLC12A2, SLC20A1, SLC28A3, SLC2A1, SLC31A2, SLC35E4, SLC39A1, SLC39A14, SLC5A1, SLC5A8, SLC66A2, SLC6A6, SLC7A2, SLPI, SMOX, SMPDL3A, SNRPD1, SNRPG, SNW1, SOD2, SOX4, SPP1, SPPL2A, SPRY2, SQSTM1, SRGN, SRSF7, SRXN1, SSR2, SSU72, ST6GALNAC4, STAP2, STAT3, STMN1, STX5, SUMO1, SYNE4, TAGLN, TAGLN2, TANC1, TAX1BP3, TBCC, TCEAL9, TCF7L2, TFAP2B, TGFBR1, TGM2, TIMP1, TIMP3, TKT, TM4SF1, TMBIM1, TMEM120A, TMEM176A, TMEM234, TMPRSS13, TMSB4X, TNC, TNF, TNFAIP2, TNFRSF12A, TNFRSF1B, TNFRSF21, TNIP1, TNIP3, TNRC6A, TOP1, TPM3, TPST2, TRABD, TRIM25, TRIM8, TRPS1, TSC22D1, TSPAN3, TSPAN8, TSPO, TUBA1A, TUBA1C, TUBA4A, TUBB2A, TUBB2B, TUBB4B, TUBB6, TXN, TXNIP, U2AF1, UBA52, UBALD1, UBALD2, UBB, UBD, UBE2C, UQCRFS1, VAT1, VEGFA, VMP1, WFDC2, WIPI2, WNT7B, XBP1, XDH, YPEL3, ZC3H12A, ZFAND5, ZFP36, ZFP36L1, ZFP36L2, ZMIZ1, ZNRF1

Column: NIHMS1762846-supplement-2.xlsx-cluster_EC4_x_cluster_EC3-ID
Caption: myoepithelial cell clusters biased toward the post-pregnancy state (Figure 1B; Figures S1G and S1H; **Table S1**)
Genes (970): AATF, ABCF1, ACAD9, ACP1, ACSL4, ACTA2, ACTG1, ACTR1A, ADAMTS1, ADAMTS4, ADAMTS5, ADARB1, ADGRG1, ADH5, ADPRS, ADSL, AEBP1, AFF1, AHNAK, AHR, AHSA1, AIMP1, AIMP2, AJUBA, AK1, ANAPC2, ANAPC5, ANGPTL4, ANKRD11, ANKRD12, ANP32B, ANXA1, ANXA2, ANXA6, ANXA7, APOE, ARC, ARF3, ARF5, ARF6, ARGLU1, ARHGAP42, ARHGEF40, ARID5A, ARL1, ARL4C, ARL6IP5, ARMC1, ARPC3, ARPC4, ARPC5, ASPH, ASXL2, ATAD3A, ATF3, ATG101, ATP13A1, ATP2B1, ATP5F1A, ATP5F1C, ATP5MC3, ATP5PO, ATRX, ATXN7, B2M, BAG3, BAK1, BAX, BCAM, BCAR1, BCL3, BCLAF1, BCR, BGN, BHLHE40, BIRC3, BLMH, BMP7, BNC1, BRD3, BRD7, BRI3BP, BRINP1, BRK1, BSG, BTG1, BTG2, BTG3, BUD23, BZW2, C1QBP, C4B, CALM1, CALM2, CALR, CALU, CAMK2N1, CAPRIN1, CAV1, CAV2, CAVIN3, CBR3, CCAR1, CCDC6, CCL2, CCL7, CCN1, CCN2, CCNJL, CCT3, CCT4, CCT5, CD200, CD24, CD44, CD63, CD9, CDA, CDC16, CDC42EP4, CDCA7, CDK2AP1, CDK4, CDKN1A, CEBPB, CEBPZ, CFL2, CGREF1, CHADL, CHD2, CHD7, CHKA, CHMP2B, CHTF8, CIRSR, CISD1, CKB, CLIC1, CLINT1, CLMP, CLTB, CNDP1, CNIH4, CNN1, CNN2, CNPY2, COA3, COL14A1, COL16A1, COL4A1, COL4A2, COL4A5, COL7A1, COL9A2, COL9A3, COLGALT1, COMT, COPE, COPS6, COPS7A, COQ10B, CP, CREM, CRIM1, CRIP1, CRISPLD2, CRLF1, CRLF2, CSF1, CSF3, CSN1S1, CSN3, CSNK2A1, CSPP1, CSRNP1, CST3, CSTB, CTSD, CTSF, CUL4A, CX3CL1, CXCL1, CXCL12, CXCL14, CXCL2, CYC1, CYP1B1, CYP51A1, CYSTM1, DAB2, DAG1, DBI, DCTN2, DCTPP1, DDIT4, DDX27, DDX3X, DEK, DEPDC7, DHX30, DKC1, DLL1, DNAJB1, DNAJC2, DST, DSTN, DUSP1, DUSP5, DUSP7, DUT, DYNC1I2, DYNLL1, DYNLRB1, EBNA1BP2, ECE1, ECHDC2, EEF1B2, EEF1G, EFHD2, EFNB1, EGR1, EHD4, EIF1, EIF3A, EIF3F, EIF3I, EIF3M, EIF4E2, EIF4EBP1, EIF5B, ELF3, ELL2, ELN, ELOC, ELOVL7, EMB, EMG1, EMID1, EMP1, ENAH, ENY2, EPAS1, EPCAM, EPHA2, EPRS1, EPS8, ERH, ERP29, ERRFI1, ETHE1, ETS1, ETS2, EXOSC7, EZR, F11R, FABP4, FABP5, FAF2, FAM110A, FAM162A, FAM43A, FARSB, FBLN2, FBLN7, FEM1B, FERMT1, FERMT2, FGFR1, FGFR1OP2, FGFR2, FGG, FHAD1, FHL2, FHOD3, FKBP4, FLNA, FLNC, FNDC4, FOS, FOSB, FOSL1, FOSL2, FOXC1, FOXO1, FRG1, FRMD4B, FRMD6, FST, FSTL1, FTH1, FXYD2, FZD1, FZD7, GABARAP, GABARAPL1, GABARAPL2, GADD45A, GADD45B, GADD45G, GADD45GIP1, GALNT18, GAPDH, GAS1, GAS6, GCLM, GCNT2, GEM, GFRA1, GJA1, GJB3, GLRX, GLRX5, GLUL, GMPS, GNG5, GOLIM4, GORASP2, GPATCH4, GPN1, GPR153, GPS1, GPX3, GPX8, GRB2, GRWD1, GSN, GSR, GSTM5, GTF2F2, H1-0, H2AJ, H3-3B, HACD1, HACD2, HADHA, HADHB, HAS2, HBEGF, HCAR2, HDAC2, HDDC2, HDLBP, HEG1, HERPUD1, HES1, HILPDA, HIVEP2, HK2, HMOX1, HNRNPA1, HNRNPA2B1, HNRNPH1, HP, HRAS, HSP90AA1, HSP90B1, HSPA1A, HSPA1B, HSPB1, HTR1D, HTRA1, IARS1, ICAM1, ID3, ID4, IDI1, IER2, IER3, IER5, IFITM3, IFRD1, IFRD2, IGFBP3, IGFBP5, IGFBP6, IGFBP7, IKZF4, IL11, IL17B, IL19, ILK, IMMT, IMPDH2, IRS2, IRX3, ITGA5, ITGB3, ITGB4, ITM2B, ITM2C, ITPK1, ITPKB, ITPKC, JAK1, JAM2, JCHAIN, JMJD1C, JOSD2, JUNB, JUND, JUP, KAZN, KCTD1, KCTD4, KDM6B, KEAP1, KIF1A, KLC1, KLF10, KLF13, KLF4, KLF6, KLF7, KLHL21, KNOP1, KRCC1, KRIT1, KRT14, KRT15, KRT16, KRT18, KRT23, KRT5, KRT8, KTN1, LACTB, LAMB2, LAMB3, LAMC1, LAMP1, LAMTOR5, LAP3, LBP, LDHA, LDHB, LGALS1, LGALS3, LGALS7, LGMN, LHFPL2, LIF, LIPE, LITAF, LMAN1, LMNA, LMOD1, LRRC58, LRRFIP1, LSM1, LSM2, LTBP2, LTF, LTV1, LUZP1, LY6E, LYAR, LYPD3, LYSMD2, LZTS2, MAF, MAF1, MAFF, MAFK, MANF, MAP1LC3A, MAP2K3, MAP3K2, MAP3K7, MAP7D1, MAPK1, MARCKS, MAST4, MAT2A, MAT2B, MATN4, MBD3, MBP, MCRIP1, MDH2, MDM2, MED13L, MED21, MEDAG, METAP2, METTL1, MFAP2, MFGE8, MGP, MGST3, MIA, MIA2, MICAL2, MICALL1, MID1IP1, MKRN1, MMP2, MOCS2, MORC4, MOXD1, MPHOSPH8, MPZL2, MRPL14, MRPL3, MRPL34, MRPL36, MRPL52, MRPL54, MRPL57, MRPS17, MRPS24, MRPS30, MRPS34, MRTO4, MSRB1, MT-ATP6, MT-CO3, MT-ND4, MT-ND4L, MTCH2, MTHFD2, MTX2, MYBBP1A, MYC, MYDGF, NAA20, NABP1, NACC2, NDUFA10, NDUFA3, NDUFA8, NDUFB5, NDUFS6, NDUFS7, NDUFV2, NEDD9, NET1, NFATC2, NFE2L2, NFIC, NFKB1, NFKBIA, NFKBIZ, NIPAL4, NLE1, NOCT, NONO, NOTCH2, NPM1, NPTN, NPTX2, NPW, NR1D1, NR4A1, NR4A2, NR4A3, NRBP2, NRG1, NRIP1, NRP2, NSA2, NSUN2, NTNG1, NUCLEOLIN, NUDC, NUDCD2, NUDT21, NUPR1, ODC1, OGT, OLA1, OSGIN1, OSMR, OST4, OSTC, P2RY1, P4HB, PABPC4, PAICS, PALM2AKAP2, PAPPA, PARM1, PAWR, PBDC1, PCBP4, PCDH7, PCGF2, PDAP1, PDE4B, PDGFC, PDGFRL, PDIA3, PDIA6, PDLIM3, PDPN, PEBP1, PERP, PES1, PEX11B, PEX19, PFKFB3, PGAM1, PGLS, PGM5, PHB2, PHLDA1, PHLDA3, PHPT1, PIGT, PIM1, PIN1, PINX1, PLAGL1, PLAUR, PLEKHA1, PLEKHB1, PLET1, PLPP3, PLS3, PLSCR1, PMEPA1, PMM1, PMP22, PNISR, PNN, POLB, POLE4, POLR1A, POLR2E, POLR2J, POLR2L, PPDPF, PPIB, PPIC, PPID, PPIL2, PPIL4, PPM1H, PPP1CA, PPP1R14B, PPP1R15A, PPP1R18, PPP2CB, PPP3CA, PPP3R1, PRDX2, PRELID1, PRKCA, PRMT1, PRMT7, PROCR, PRPF19, PRR13, PRSS23, PSAP, PSMA4, PSMD6, PSMD9, PTK7, PTMA, PTOV1, PTPN14, PTPRE, PTX3, PURA, PUS7, PXDC1, PXN, PYCR2, R3HDM4, RAB20, RAB24, RAB2A, RABGEF1, RABL6, RACK1, RAE1, RALGDS, RAMAC, RAMP1, RAP1A, RAP2B, RASL12, RB1CC1, RBM5, RBM6, RBMS3, RBP1, RBPJ, RCAN1, RCN1, RDX, REEP5, RELN, RER1, RERG, REST, RGCC, RGS19, RGS2, RHOU, RIOX2, RNASE4, RND1, RNF10, RNF122, RNF166, RNF187, RNF19B, RNF7, RNH1, RNPEP, RPL10, RPL10A, RPL12, RPL14, RPL15, RPL22L1, RPL23, RPL27, RPL3, RPL31, RPL35, RPL36A, RPL37A, RPL4, RPL6, RPL7, RPL7L1, RPLP1, RPS15A, RPS18, RPS2, RPS20, RPS26, RPS27, RPS28, RPS4X, RPS6KA1, RPS8, RPSA, RRAD, RRAGA, RRBP1, RRP15, RSRP1, RSU1, RTCB, RTN3, RUNX1, RUSC2, S100A1, S100A16, S100A6, SAC3D1, SACK1A, SACK1G, SAE1, SBSPON, SCAP, SCN7A, SDC1, SDC4, SDHB, SDHD, SEC14L1, SEC31A, SEC61B, SELENOS, SEMA4C, SERBP1, SERF1A, SERPINE1, SERPINH1, SERTAD2, SF3B5, SFN, SFR1, SFRP1, SGK1, SGMS2, SH2D5, SH3PXD2B, SINHCAF, SLC16A1, SLC25A4, SLC25A51, SLC2A1, SLC38A2, SLC39A14, SLC41A1, SLC43A2, SLC4A7, SLC5A3, SLC6A6, SLC7A2, SLC7A5, SLPI, SMAD1, SMAD7, SMARCB1, SMC1A, SMC3, SMIM3, SNAI2, SNRPE, SNTB2, SNX10, SNX17, SNX18, SOCS1, SOCS3, SOD2, SOX10, SOX4, SOX9, SPARC, SPHK1, SPOP, SPP1, SPPL3, SPRY1, SPRY2, SPTBN1, SQSTM1, SRM, SRP72, SRSF5, SRSF6, SRXN1, SSB, SSBP1, SSNA1, SSR2, SSRP1, STARD3NL, STEAP4, STING1, STRAP, STX11, STX16, SUCO, SUSD6, SYNCRIP, SYNGR2, SYNM, TAF1D, TAGLN, TAGLN2, TANC2, TAX1BP3, TCEA1, TCN2, TCP1, TEAD1, TENM2, TFAP2B, TGFA, TGIF1, THBS1, THOC7, THSD7A, TIA1, TIGD2, TIMM10B, TIMM13, TIMM44, TIMM9, TIMP2, TINAGL1, TIPARP, TJP2, TLR2, TM4SF1, TMA7, TMBIM1, TMEM120A, TMEM147, TMEM165, TMEM167A, TMEM238, TMEM33, TMEM51, TMSB4X, TNFRSF12A, TNFRSF18, TNFSF10, TNIP1, TNS1, TNS3, TOMM5, TOMM70, TPBG, TPR, TPT1, TRIB1, TRIM27, TRIM28, TRIM29, TRIM32, TRIP12, TRNAU1AP, TSC22D1, TSC22D2, TSN, TSPAN5, TSPAN7, TSPO, TUBA1B, TUBB2A, TUFM, TXN, TXNDC5, TXNDC9, TXNIP, TXNRD1, UAP1, UBA5, UBA52, UBAC1, UBALD2, UBB, UBE2D3, UBE2H, UBE3A, UBTF, UCP2, UHRF2, UNC5B, UQCC3, UQCRC1, UQCRC2, UQCRFS1, UQCRQ, URI1, USP36, USP50, UTP11, VCAM1, VEGFA, VIM, VPS37B, WASF2, WDFY1, WDR26, WDR77, WDR89, WFDC2, WIF1, WNT5A, WNT5B, XBP1, XPOT, XYLT1, YAP1, YBX3, YIPF3, YPEL3, YPEL5, YTHDC1, YWHAH, ZBTB7A, ZC3H12A, ZFAND5, ZFP36, ZFP36L1, ZFP36L2, ZFP91, ZNF106, ZNF260, ZNF292

Column: NIHMS1762846-supplement-2.xlsx-cluster_EC8_x_cluster_EC5-ID
Caption: myoepithelial cell clusters biased toward the post-pregnancy state (Figure 1B; Figures S1G and S1H; **Table S1**)
Genes (668): ABCC3, ABCC8, ABHD12, ABHD2, ACHE, ACLY, ACOT1, ACSL3, ACTG1, ADCK5, ADGRG6, ADM, ADRM1, AGPS, AHNAK2, AHR, AHSA1, ALDOA, ALDOC, AMD1, AMN1, ANAPC13, ANGPTL4, ANO6, ANXA1, ANXA5, APOC1, APP, AQP3, AR, AREG, ARF1, ARG1, ARGLU1, ARHGEF17, ARID5B, ARL2, ARPC2, ATF3, ATOX1, ATP1A1, ATP1B1, ATP2C1, ATP5PD, ATP6AP1, ATP6V0B, ATP6V0E1, ATP6V0E2, ATP6V1D, ATP6V1F, ATP6V1G1, B2M, BABAM1, BCL2L11, BCL3, BCR, BDNF, BEX1, BHLHE40, BMP3, BNIP3, BSG, BST2, BTF3, BTG2, BTG3, CAB39L, CALCA, CALM1, CALM2, CALR, CAPN5, CAPNS1, CAPSL, CAV1, CCDC12, CCDC124, CCL5, CD151, CD24, CD63, CD81, CD82, CDC42EP5, CDH1, CDH13, CDIPT, CDK2AP1, CDKN1A, CDO1, CEACAM1, CELF4, CERS2, CHCHD2, CHCHD5, CHMP5, CIAO2A, CIB1, CIRBP, CISD1, CLDN8, CLIP4, CLTB, CLU, CNN3, COA3, COMT, COPE, COPG2, CPQ, CRAMP1, CRIM1, CRIP1, CRISPLD2, CRYM, CSN1S1, CSN3, CST3, CTSA, CTSB, CTSD, CTSE, CTSH, CTSL, CUTA, CXADR, CXCL16, CXCL17, CXXC5, CYB5R3, CYSTM1, DAD1, DBI, DBP, DCN, DDIT4, DEFB1, DGAT2, DHCR24, DMPK, DNAJA1, DNAJA4, DNAJB1, DNAJC12, DNAJC3, DPM3, DSTN, DUSP1, DUSP4, DYNLL2, DYNLRB1, EBPL, ECM1, EEF1A1, EEF1B2, EEF2, EFHD2, EGR1, EHD1, EIF2S2, EIF3F, EIF4EBP1, EIF5, EMB, EMC7, EMP1, ENO1, EPB41L3, EPHB3, EPS8L1, ERRFI1, ETFB, ETS1, ETS2, F11R, F3, FAM110A, FAM174A, FAM3C, FAT1, FAU, FBXO2, FEZ2, FGB, FGF13, FGG, FIS1, FITM2, FKBP2, FOS, FOSB, FUCA1, FXYD2, FXYD3, FZD10, GADD45G, GALNT18, GATA3, GFPT2, GIPC1, GJB3, GJB4, GLRX5, GLUL, GNAI2, GNG12, GOT1, GPR137B, GPX4, GRK3, GSN, GSTA4, GSTK1, GSTP1, GSTT1, H1-0, H1-10, H1-2, H2AC16, HAGH, HCFC1R1, HCFC2, HDAC11, HEPACAM2, HERPUD1, HIF1A, HIPK1, HK2, HMGCL, HMGCS2, HOXB2, HP, HSP90AA1, HSP90AB1, HSP90B1, HSPA1A, HSPA1B, HSPA5, HSPB1, HSPB8, HSPE1, HSPH1, ID2, ID3, IDO1, IFITM3, IL6R, IL6ST, IMPDH2, INHBB, INPPL1, INSL6, IP6K1, ISCU, ISG20, ITGB3, ITGB5, ITGB6, ITIH2, ITIH5, ITM2B, ITM2C, JAG1, JCHAIN, JUN, JUND, KANK3, KIF5C, KLF13, KLF2, KLF3, KLF9, KRT14, KRT4, KRT6A, KRT7, LAMA5, LAMC2, LAMP1, LAMTOR2, LAMTOR4, LAPTM4A, LARGE1, LAS1L, LASP1, LCP1, LDAF1, LDHD, LEPROTL1, LITAF, LMO7, LRG1, LRP10, LRRC10B, LTC4S, LTF, LY6D, LY6E, LY6S, MAD2L1, MAD2L2, MAFG, MAL, MALL, MANBA, MAPK13, MARCKS, MASP2, MBNL2, MBOAT7, MDFI, MFGE8, MGAT4B, MIDN, MIEN1, MLPH, MORF4L1, MPC1, MPV17, MRFAP1, MRPL14, MRPL20, MRPS14, MRPS21, MSN, MSRB1, MTHFD2L, MUC1, MVP, MYADM, MYL12A, MYO1E, N4BP1, NAB1, NABP1, NACA, NARS1, NAV2, NBL1, NDFIP1, NDRG1, NDUFA1, NDUFA11, NDUFA12, NDUFA13, NDUFAB1, NDUFAF3, NDUFB10, NDUFB4, NDUFB6, NDUFB7, NDUFS5, NEDD8, NEK7, NET1, NFIB, NFKBIZ, NGF, NHERF2, NISCH, NME1, NOCT, NRAS, NRXN3, NUPR1, OAT, OAZ1, OAZ2, OCIAD1, OGDH, OGT, ORMDL2, OSMR, OST4, OSTF1, PABPC1, PABPN1, PADI4, PAPSS1, PARD6G, PCBD1, PCOLCE, PCP4, PDE4B, PDGFA, PDIA3, PDLIM1, PDLIM4, PEPD, PER3, PFDN2, PFKFB3, PFKL, PHYH, PI4K2B, PIEZO2, PIGP, PINK1, PIR, PKM, PLAC8, PLBD2, PLCB1, PLEKHG3, PLET1, PLIN2, PLPP3, PNKD, PNRC1, PODXL, POLE3, POLR2F, POLR2G, POLR2L, PPP1R11, PPP1R2, PRDX1, PRDX6, PRKAB1, PRKCA, PRSS22, PRSS23, PRXL2B, PSMA2, PSMB3, PSMB5, PSMB6, PSMB8, PSMC3, PSMC4, PSMC5, PTMA, PTN, PTPN1, PTPN2, PTS, R3HDML, RAB5A, RAB5C, RAB7B, RABAC1, RACK1, RAD23A, RALBP1, RAPH1, RASD1, RBX1, RCAN1, RCN2, REEP5, RER1, RETREG3, RGS20, RHOB, RHOC, RNF187, RNF5, RO60, ROMO1, RP9, RPL10, RPL10A, RPL11, RPL12, RPL13, RPL14, RPL15, RPL17, RPL18, RPL18A, RPL19, RPL22L1, RPL23, RPL24, RPL26, RPL27, RPL27A, RPL28, RPL3, RPL31, RPL32, RPL34, RPL35, RPL35A, RPL36, RPL36A, RPL37, RPL37A, RPL39, RPL4, RPL5, RPL6, RPL7, RPL8, RPLP0, RPLP1, RPS10, RPS13, RPS14, RPS15, RPS15A, RPS16, RPS17, RPS18, RPS19, RPS2, RPS20, RPS21, RPS24, RPS26, RPS27A, RPS28, RPS29, RPS3, RPS4X, RPS5, RPS6, RPS7, RPS8, RPS9, RPSA, S100A10, S100A14, S100A16, SACK1H, SAMD5, SAR1B, SARAF, SAT1, SC5D, SCAMP3, SCARF2, SCN1B, SCP2, SDF2L1, SEC13, SEC62, SEMA4C, SERINC3, SERPINH1, SFI1, SGMS1, SH3PXD2B, SHB, SHISA4, SKP1, SLC25A39, SLC35B1, SLC48A1, SLC7A7, SMDT1, SMIM22, SMIM3, SNRPB, SNRPG, SOCS2, SOD2, SOX4, SOX9, SPCS1, SPHK1, SPINT2, SPP1, SPR, SPTAN1, SQSTM1, SRA1, SRP14, SSNA1, SSR2, SSRP1, ST3GAL1, STAT5A, STEAP4, STK40, STUB1, STXBP6, SUB1, SUMO1, SV2C, SYF2, SYNGR2, TALDO1, TAP2, TCEAL9, TESC, TET3, TGIF1, TIRAP, TLCD4, TLE5, TM2D1, TM4SF1, TMBIM4, TMED10, TMED3, TMED4, TMEM116, TMEM123, TMEM147, TMEM158, TMEM176A, TMEM176B, TMEM205, TMEM50A, TMEM59, TMEM65, TMEM86A, TMPRSS2, TMPRSS6, TMSB4X, TNFAIP1, TNFAIP2, TNFAIP8, TNFRSF21, TNIP3, TNS3, TOB1, TONSL, TOP1, TOX2, TPH1, TPI1, TPM3, TPPP3, TRAK1, TRAPPC2L, TRAPPC4, TRIM25, TSC22D2, TSPAN1, TSPAN13, TSPAN17, TSPO, TXNL1, UBA52, UBALD2, UBB, UBE2F, UBE2K, UBE2Q2, UBL3, UBL5, UCHL5, UFSP1, UGP2, UNC5B, UPK3A, UQCC2, UQCR10, UQCRC1, UQCRQ, VAMP8, VAV3, VCP, VDAC1, VEGFA, WDR26, WDR89, WFDC12, WFS1, YIPF4, YWHAH, YWHAQ, ZBTB7A, ZFP36, ZWINT, ZYX
